Gene lists read by software from the paper's tables and supplementary files (Rummagene). Names were converted to human gene symbols, whatever the organism studied; row order is not kept.

Genes (104): ABHD1, ACP2, ADK, AMN, ANKDD1B, ARHGEF7, ATP2B1, ATP8B3, BGLAP, BKGD, BMAL1, BMPR1A, BUD13, C18orf54, C3orf38, CADM2, CAMK1G, CCDC171, CCM2, CEP120, CFL1, CHPF, CLEC18A, COQ10A, CORO6, CREB1, DHODH, DRC10, ENTPD6, ERI1, ERP44, FAM169A, FDFT1, FHIP1A, FIBP, FNBP4, FUBP1, GBX2, GLYCTK, GPRC5B, GRAMD2A, GRIA1, HEMK1, HOGA1, HSD17B12, HTR3C, ILRUN, IP6K3, LFNG, LIMD1, LSM7, MAP2K1, MAP6D1, MFAP3, MMP19, MON1A, MTMR9, NEGR1, NPTX1, PAM16, PATJ, PAX4, PCNX3, PLB1, PLCD4, POLR1C, POLR1G, PRKAG3, PTPRJ, PTRHD1, RAB27B, RBBP6, RBM6, REG1B, RETNLB, RGPD1, RPUSD1, RRN3, SCAMP2, SEC22C, SIGLEC6, SKOR1, SLC22A7, SLC35G5, SLC44A4, SLC68A1, SNRPC, SRGAP3, TEPSIN, TOMM40, TP53BP1, TRIM66, TULP1, UBN2, UTP4, VIRMA, VSX1, XKR6, ZCCHC8, ZFYVE1, ZNF521, ZNF597, ZNF76, ZZZ3
Column: 41598_2022_26572_MOESM2_ESM.xlsx-Supplemental_Table_8-Supplementary_Table_S8_Genes_Where_Expression_Was_Significantly_Associated_with_Adult_BMI_in_Placental_Tissue
Caption: tested the association between 263,683 genes’ expression and birthweight z-score (Fig. 1; Supplementary Table **S1**)  Supplementary Information 2

Genes (107): ABHD1, ACP2, ADK, AMN, ANKDD1B, ARHGEF7, ATP2B1, ATP8B3, BGLAP, BKGD, BMAL1, BMPR1A, BUD13, C18orf54, C3orf38, CADM2, CAMK1G, CCDC171, CCM2, CEP120, CFL1, CHPF, CLEC18A, COQ10A, CORO6, CREB1, DHODH, DRC10, ENTPD6, ERI1, ERP44, FAM169A, FDFT1, FHIP1A, FIBP, FNBP4, FUBP1, GBX2, GGNBP2, GLYCTK, GPRC5B, GRAMD2A, GRIA1, HEMK1, HOGA1, HSD17B12, HTR3C, ILRUN, IP6K3, LFNG, LIMD1, LSM7, MAP2K1, MAP6D1, MFAP3, MMP19, MON1A, MTMR9, NEGR1, NPTX1, ORAI1, PAM16, PATJ, PAX4, PCNX3, PLB1, PLCD4, POLR1C, POLR1G, PRAG1, PRKAG3, PTPRJ, PTRHD1, RAB27B, RBBP6, RBM6, REG1B, RETNLB, RGPD1, RPUSD1, RRN3, SCAMP2, SEC22C, SIGLEC6, SKOR1, SLC22A7, SLC35G5, SLC44A4, SLC68A1, SNRPC, SRGAP3, TEPSIN, TOMM40, TP53BP1, TRIM66, TULP1, UBN2, UTP4, VIRMA, VSX1, XKR6, ZCCHC8, ZFYVE1, ZNF521, ZNF597, ZNF76, ZZZ3
Column: 41598_2022_26572_MOESM2_ESM.xlsx-Supplemental_Table_8-Unnamed_1
Caption: tested the association between 263,683 genes’ expression and birthweight z-score (Fig. 1; Supplementary Table **S1**)  Supplementary Information 2

Genes (9): FGFR1OP2, GNG11, KDM4B, MDC1, PAX4, SLC38A1, SPATS1, VARS1, ZNF425
Column: 41598_2022_Article_26572.nxml--Gene
Caption: as they were not significantly associated with birthweight z-score in any other tissue (Table **1**)  Genes where expression was significant exclusively in the placenta for birthweightRPSAP52RP11-63E9.1KRT18P67VARSKDM4BSPATA8PAX4AC051649.6RP11-351I24.3MDC1FGFR1OP2SLC38A1GNG11ZNF425E2F3-IT1

Paper: PMC9822919 (part 3 of 3)
